Paper: PMC12551033
Gene lists read by software from the paper's tables and supplementary files (Rummagene). Names were converted to human gene symbols, whatever the organism studied; row order is not kept.

Column: epigenomes-09-00039.nxml-Table_2-Candidate_Genes
Genes (47): ADCYAP1, ADCYAP1R1, AIM2, ALOX12, ANK3, ANKRD55, BDNF, CACNA1C, CAMKMT, CNR1, COMT, CRHR1, CRHR2, DBH, DICER1, DOCK2, DRD2, FKBP5, FOS, GABRA2, GBP1, HDAC4, HEXD, HTR1A, IL12B, LY9, MAN2C1, NLGN1, NOS1AP, NPY, NR3C1, NR3C2, OPRL1, OXTR, PDE1A, PRR11, PRTFDC1, RGS2, RORA, SKA2, SLC18A2, SLC6A3, SLC6A4, TPH1, TPH2, WWC1, ZNF626

Column: epigenomes-09-00039.nxml-Table_3-Gene_Symbol
Genes (54): ABCA12, ABCA13, ABCC5, ACVR1C, ADRA1A, AFF3, ALDH18A1, ARHGEF10, ASRGL1, ATP8A2, ATRNL1, BTNL2, BUB1B, C12orf42, CASZ1, CLPS, CNBD1, CYTH1, DKK3, FAM89B, FETUB, FRA10AC1, FUCA1, GTF3C2, HCCS, HOXA4, IMMT, KANK1, MAFK, MBL2, MTA1, MUS81, NIPSNAP1, NRG1, OR51A4, OTX2, PDE2A, PDE9A, PDZD8, PHACTR3, PHF20, PLK2, PPCDC, RASSF9, RCBTB2, RND1, RNF130, SCFD2, SLC9C1, SNPH, TNRC18, TRAK2, TRPC1, ZNF488
